Paper: PMC10543348
Gene lists read by software from the paper's tables and supplementary files (Rummagene). Names were converted to human gene symbols, whatever the organism studied; row order is not kept.

Column: 13011_2023_Article_564.nxml--No
Caption: studies contributing to each qualitative theme were appraised as high-quality (see Tables 16, 17, **18**)  Critical appraisal of qualitative studies supporting Theme #3: life/treatment balance1Is the qualitative approach appropriate to answer the research question?S1S14S15S18S19S20S21S24S27S28S29S34S35S36S38S39# meeting quality criterion
Genes (10): PSMD1, RPS15, RPS18, RPS19, RPS20, RPS21, RPS24, RPS27, RPS28, RPS29
